Source: Rummagene, which extracts columns of genes from supplementary tables. Genes are given as human symbols even where the study used another organism, and not in the table's order.

Genes (7): SLC2A1, PFKL, EDN1, ANGPT1, SERPINE1, IGF1, EIF4EBP1
Column: PHY2-8-e14343-s007.docx-3-Gene_Abbreviation
Caption: Forward and reverse primers are listed in Table **S1**  Click here for additional data file

Genes (16): AKT3, IGF1, IGF1R, SLC2A1, TIMP1, TF, PDK1, SERPINE1, IL6, VEGFA, HKDC1, PRKCA, EDN1, MKNK2, EIF4EBP1, HK2
Column: PHY2-8-e14343-s007.docx-4-Gene_Abbr
Caption: Forward and reverse primers are listed in Table **S1**  Click here for additional data file

Genes (5): GDF5, ID4, THBS1, BMP5, INHBE
Column: PHY2-8-e14343-s007.docx-5-Gene_Abbreviation
Caption: Forward and reverse primers are listed in Table **S1**  Click here for additional data file

Genes (12): TGFB1, INHBE, MYC, CDKN2B, SMURF2, INHBA, PITX2, FST, E2F5, ID4, SMAD7, THBS1
Column: PHY2-8-e14343-s007.docx-6-Gene_Abbreviation
Caption: Forward and reverse primers are listed in Table **S1**  Click here for additional data file

Paper: PMC6954122
